Paper: PMC6463663
Gene lists read by software from the paper's tables and supplementary files (Rummagene). Names were converted to human gene symbols, whatever the organism studied; row order is not kept.

Column: 12958_2019_Article_480.nxml--HSL
Caption: and purified using RNeasy cleanup kit (Qiagen, Valencia, CA). For cDNA synthesis, purified RNA (**1**)  Sequences of primers usedCEBPACEBPBLeptinADIPOQPPARGADIPONECTINIL6β-actin
Genes (5): PPARG, CEBPA, ADIPOQ, IL6, CEBPB
